Paper: PMC9209626
Source: Rummagene, which extracts columns of genes from supplementary tables. Genes are given as human symbols even where the study used another organism, and not in the table's order.

Column: 40635_2022_454_MOESM1_ESM.docx-3-Gene
Caption: All procedures complied with the UK Home Office Legislation (**1**)  Additional file 1. Expanded methods (including ARRIVE statement) and additional results
Genes (5): CDC73, NPPA, SOD1, TNFRSF1A, TNFRSF1B
